Paper: PMC8007802
Gene lists read by software from the paper's tables and supplementary files (Rummagene). Names were converted to human gene symbols, whatever the organism studied; row order is not kept.

Column: 41420_2021_Article_442.nxml--Gene; 41420_2021_442_MOESM2_ESM.xlsx-Sheet1-Gene
Caption: in a premature stop gain. This nonsense mutation was identified in two unrelated patients OCG**1**  Candidate risk mutations in apoptosis genesPIK3C2GTP53I3TP53AIP1BCLAF1PPP1R15ADOCK1NLRP1PTHANGPTL4NOD2GZMM
Genes (11): TP53I3, PTH, DOCK1, GZMM, BCLAF1, TP53AIP1, NLRP1, PIK3C2G, PPP1R15A, NOD2, ANGPTL4
